Gene lists read by software from the paper's tables and supplementary files (Rummagene). Names were converted to human gene symbols, whatever the organism studied; row order is not kept.

Genes (11): ATF3 ATF5 BCL2 FOS GAPDH JDP2 JUN MYC POU2F2 POU3F1 POU5F1
Column: CTM2-12-e975-s001.doc-2-Gene
Caption: genetic regulatory signatures driving DLBCL progression and supported the use of tucidinostat in conjunction **SI**  Click here for additional data file

Paper: PMC9299574
